Source: Rummagene, which extracts columns of genes from supplementary tables. Genes are given as human symbols even where the study used another organism, and not in the table's order.

Genes (6): HCN1, HCN2, HCN3, HCN4, NGF, SCN5A
Column: v1.xml-Table_1-Unnamed_0

Paper: PMC4409767
